Source: Rummagene, which extracts columns of genes from supplementary tables. Genes are given as human symbols even where the study used another organism, and not in the table's order.

Genes (40): ADCY9, BCDIN3D, BDNF, CCDC171, CCK, CDKAL1, COBLL1, CPEB4, DNAJC27, DNM3, ETV5, FTO, GP2, ITPR2, KLF9, LPP, LY86, MAP2K5, MC4R, MTCH2, NEGR1, NISCH, NRXN3, OR2Y1, PAX3, POC5, PTBP2, QPCTL, RNF223, SEC16B, SH2B1, SIGLECL1, SLC39A8, STK33, TBX15, TMEM212, TRHR, VEGFA, ZNF169, ZNRF3
Column: 13073_2015_225_MOESM1_ESM.docx-0-Closest_gene

Genes (25): ADCY3, AGRN, ATXN2L, BDNF, HOXC12, IL27, ITIH4, LGR4, MAP2K5, MGAT1, NR1H3, PMAIP1, POMC, PSIP1, PTPMT1, SCGB3A1, SEMA3G, SH2B1, SIX5, SKOR1, SPNS1, SSPN, SULT1A1, SULT1A2, TUFM
Column: 13073_2015_225_MOESM4_ESM.docx-0-Annotation_2

Paper: PMC4599317
